Paper: PMC3766266 (part 102 of 105)
Gene lists read by software from the paper's tables and supplementary files (Rummagene). Names were converted to human gene symbols, whatever the organism studied; row order is not kept.

Column: 1476-4598-12-70-S6.xlsx-c2_all_v3_1_symbols_7ARACNE_FAe-Unnamed_1023
Genes (27): ACE, AMMECR1L, ANAPC11, CAB39, CCNL2, CDK2, CHN1, CIRBP, COMMD3, DCK, DENND3, FAM163A, GJB2, H4C13, HELLS, HEY1, MYBL1, NELFA, NMT1, PANX1, PRIM2, PRLR, RESP18, RGS13, SMARCAL1, SPRY1, SSBP4

Column: 1476-4598-12-70-S6.xlsx-c2_all_v3_1_symbols_7ARACNE_FAe-Unnamed_1024
Genes (26): ADCY7, ANKRD30BL, ATF5, BAX, CD38, CDC42EP3, CHAF1B, CNPY4, COLEC12, CRYBA4, ECD, EFNB3, ENTPD2, HAPLN1, HSPA14, INS, LRCH2, LRRN1, NGEF, NIN, PEX2, PSMG4, SLC35D3, TNFRSF19, TNPO1, TPI1

Column: 1476-4598-12-70-S6.xlsx-c2_all_v3_1_symbols_7ARACNE_FAe-Unnamed_1025
Genes (25): AARS1, ADGRE1, C22orf23, CCL26, CEBPG, CLMB, CPNE3, DCAF6, FCGR2A, FXR2, GAST, GBX2, IFIH1, KLF7, NAA38, NOTCH1, PDE1B, POLG2, PPP1R13L, RFK, ROBO3, SLC1A2, TBC1D14, ZNF493, ZNF517

Column: 1476-4598-12-70-S6.xlsx-c2_all_v3_1_symbols_7ARACNE_FAe-Unnamed_1026
Genes (24): CLBA1, CLN3, COL6A3, CRYZ, CTCF, EIF3D, EPHB3, FBLN7, HOXA7, IL13, ILF2, ISLR, OAZ2, PARD3, PINK1, PSMB7, REST, RNF5, RPL22, SCN9A, SIRPA, SLC5A5, SRSF9, UBL4A

Column: 1476-4598-12-70-S6.xlsx-c2_all_v3_1_symbols_7ARACNE_FAe-Unnamed_1027
Genes (23): AMZ1, AOPEP, ATIC, BGLAP, DBP, DENND1C, E2F6, FOXD3, GLDC, GPAA1, GPR37L1, IDI1, ISG20, ITPK1, MNX1, PAPPA, PPP1R1A, PTHLH, PWWP3B, RPIA, SCN7A, SYN1, TTLL9

Column: 1476-4598-12-70-S6.xlsx-c2_all_v3_1_symbols_7ARACNE_FAe-Unnamed_1028
Genes (23): AAMDC, ABCC1, AGO2, CDKL3, CTTNBP2NL, DOK6, DYNLL1, FLI1, HIGD1A, ITM2C, LTBP3, MST1, MTMR10, NBPF11, RALA, RBM34, RPS6KB2, SHISA6, SLC25A30, SSTR4, STK39, TPD52L2, UBE2G1

Column: 1476-4598-12-70-S6.xlsx-c2_all_v3_1_symbols_7ARACNE_FAe-Unnamed_1029
Genes (23): AQP12A, ARF3, C19orf12, CHN1, DCTD, DENND4A, EDEM1, GALR3, GATM, IRF2BP2, KRT1, LRFN2, NSUN7, P3H3, PAPLN, PSMB9, PWP1, SERPINA4, TNS1, TTYH1, TWIST2, XPC, ZKSCAN4

Column: 1476-4598-12-70-S6.xlsx-c2_all_v3_1_symbols_7ARACNE_FAe-Unnamed_1030
Genes (24): ATF2, ATP1B3, BLK, DEFB125, ESPL1, ETNK1, GRM7, KCNF1, LHX6, LMNB1, MCCC2, NID2, P3H3, PFKFB3, PPARGC1B, PTPRM, SMAD1, SNORC, STAR, TCEAL6, TFAP2E, TNK1, VCP, WNT7B

Column: 1476-4598-12-70-S6.xlsx-c2_all_v3_1_symbols_7ARACNE_FAe-Unnamed_1031
Genes (23): APOC1, BNIP3L, CBFB, COX7A2L, DHRS9, DUSP22, FBXO25, GRB2, ICAM5, ISL1, KAT2B, KIDINS220, NFE2L2, NRN1, PON1, PRKAR1A, PRMT5, RAD51C, SOX12, TET2, TMEM131L, WNT3A, ZBTB33

Column: 1476-4598-12-70-S6.xlsx-c2_all_v3_1_symbols_7ARACNE_FAe-Unnamed_1032
Genes (25): AGRN, BCAS1, CA2, CASP6, CCL4, CYP26B1, DBI, DPF3, DRC3, FADS3, HLCS, HTRA1, KCTD1, LMAN2, NOS2, OTP, PPP2R5E, RPS15A, SLC7A2, STX16, TGM6, TIMM23, UPF3B, ZNF385B, ZNF593

Column: 1476-4598-12-70-S6.xlsx-c2_all_v3_1_symbols_7ARACNE_FAe-Unnamed_1033
Genes (24): ATP5PO, BHLHE40, CARTPT, CD72, CWC22, EDNRA, EVA1C, FBXO7, GRM1, NEURL2, NPTX1, OIP5, PALM2AKAP2, RBMS1, RGS20, RPS21, RPUSD1, SEMA6D, SLC4A11, SLC9A6, TRIB1, UBE2S, VAX1, ZNF844

Column: 1476-4598-12-70-S6.xlsx-c2_all_v3_1_symbols_7ARACNE_FAe-Unnamed_1034
Genes (25): ANLN, ASCL1, CA10, CAP1, CCDC50, CERS6, CLEC7A, CPB1, DNMT1, EMP1, GSN, NACA, PSMC3IP, RPA3, SIX3, SMAD9, SRP19, TBCD, TCF20, TFPI, TMEM106B, TMEM239, TNFAIP8, USP31, ZNF134

Column: 1476-4598-12-70-S6.xlsx-c2_all_v3_1_symbols_7ARACNE_FAe-Unnamed_1035
Genes (25): AKAP10, ARHGEF12, BUB3, CADM1, CMTM2, FANCA, FERMT1, FUCA1, GPR180, HMGA2, HOXA1, HSPA12B, IRF2BPL, LYPLA1, MET, PDCD6IP, PDHA1, PNLDC1, SLC8A3, STAT4, TREML2, TSEN15, UBALD2, WNT6, ZPR1

Column: 1476-4598-12-70-S6.xlsx-c2_all_v3_1_symbols_7ARACNE_FAe-Unnamed_1036
Genes (24): CA10, CLUL1, COL6A3, DDIT3, DMWD, ELK3, FKBP3, HPSE, IKZF2, IMMT, KLHL23, LIPG, MAFF, MUC2, MYRF, NIPA1, PLEKHA6, RHAG, RPL5, RUBCNL, SNX18, SYT5, TEAD2, UGT1A5

Column: 1476-4598-12-70-S6.xlsx-c2_all_v3_1_symbols_7ARACNE_FAe-Unnamed_1037
Genes (25): ATP2B3, BATF3, BIN3, BNIP3, CHRDL1, CLK3, CXCR1, DBF4, ELAC2, FAXDC2, GAB3, HOXC4, KIF20B, LYN, MYO16, RAB3A, RILPL1, RIOK3, RPL29, RPL31, SLC66A3, SNAP25, STYK1, UBA2, UTP4

Column: 1476-4598-12-70-S6.xlsx-c2_all_v3_1_symbols_7ARACNE_FAe-Unnamed_1038
Genes (24): ABCC5, BMP3, CCN4, CNEP1R1, COPS7B, DCTN4, F2R, FUBP1, FYN, GLB1L, HOGA1, KPNA2, MDH1, MPPE1, MT1M, MTX2, NSDHL, PPP1R14C, PRDX1, RBBP8, RECQL4, SUZ12, TEKT2, TRMT6

Column: 1476-4598-12-70-S6.xlsx-c2_all_v3_1_symbols_7ARACNE_FAe-Unnamed_1039
Genes (22): BMP7, CAP2, CENPL, CYRIB, EPHA4, INPP5B, MASTL, MX2, PAX1, PER1, PPAT, PRSS22, PSPC1, RGS10, STAU2, SYT13, TARBP1, TDRD10, TM7SF3, TMEM106C, WDR36, ZCCHC17

Column: 1476-4598-12-70-S6.xlsx-c2_all_v3_1_symbols_7ARACNE_FAe-Unnamed_1040
Genes (23): ARID2, ARPP19, ATP7A, BPIFB4, CNN2, CYP2A13, DUSP9, IRX3, LCE3C, MAP3K20, NPC1, OGFRL1, OLFML2B, PAFAH1B3, PDE6D, PLCG2, RNASEH2A, SLC37A4, SPCS1, STAT6, SUPT20H, TNIP1, UBN1

Column: 1476-4598-12-70-S6.xlsx-c2_all_v3_1_symbols_7ARACNE_FAe-Unnamed_1041
Genes (23): ACSS2, BHLHE41, COL1A2, EED, FBLN1, G3BP1, GLTP, GLUD1, GPM6B, GYG1, HP1BP3, IQCC, MSANTD2, NBEA, NUF2, POPDC1, PRTN3, PYY, RNF4, SPAST, TARS2, TRMT11, USP40

Column: 1476-4598-12-70-S6.xlsx-c2_all_v3_1_symbols_7ARACNE_FAe-Unnamed_1042
Genes (22): C5AR1, CD70, DRC9, ENDOD1, FBXL7, FGFR1, GASK1B, GRK6, KCTD11, MAP2K2, MATR3, NRAS, NRSN2, PPP1R16B, PSMB6, RMC1, SEMA4D, SPAG4, ST8SIA2, TBX20, ZNF225, ZSCAN9

Column: 1476-4598-12-70-S6.xlsx-c2_all_v3_1_symbols_7ARACNE_FAe-Unnamed_1043
Genes (23): ANXA9, ARHGAP28, C20orf141, CASP12, COXFA4L2, FAIM2, MCF2L, MYL9, NASP, NRIP3, NUP98, PLSCR1, PPP1R12A, PPP6C, PROP1, RBMX2, RPS15A, SMARCD1, STARD4, TECPR1, UGDH, WIPI2, ZMYND15

Column: 1476-4598-12-70-S6.xlsx-c2_all_v3_1_symbols_7ARACNE_FAe-Unnamed_1044
Genes (23): ACTL6B, APBA3, BLNK, CYBB, DAAM2, DCTN4, DENND2C, FRMD3, GABPA, GNMT, GNRH2, HCLS1, INPP1, ITM2B, MAD2L1, PPWD1, PTGER2, PYGO2, SAMHD1, SNAPC5, SPMIP6, TGFBR3, ZNF124

Column: 1476-4598-12-70-S6.xlsx-c2_all_v3_1_symbols_7ARACNE_FAe-Unnamed_1045
Genes (22): ADGRL2, AKR1B10, ATXN2L, BMP2, CANX, CPD, DLL4, FICD, GNA12, H2AC11, H4C8, KATNB1, KCNJ4, KIF15, LY86, MLLT11, PGK1, PPP1R16B, PRKAG3, TUB, UBE2O, ZDBF2

Column: 1476-4598-12-70-S6.xlsx-c2_all_v3_1_symbols_7ARACNE_FAe-Unnamed_1046
Genes (23): ATF1, ATP5F1C, C2CD4A, C6orf136, CCN5, CD44, CDCA7, CENPF, DDX51, DRAP1, EN2, FA2H, GDPD5, GPR15LG, H2AJ, KPNB1, MAPK8IP3, METTL5, NAE1, OLFML2B, PLCB1, RAB11A, SLC20A2

Column: 1476-4598-12-70-S6.xlsx-c2_all_v3_1_symbols_7ARACNE_FAe-Unnamed_1047
Genes (23): ANP32A, ATP6V0D1, CSF1R, EMILIN2, FERD3L, HHIP, ITPA, JTB, LPAR5, LTBP2, MAP2K6, NOTCH4, PDGFC, PSIP1, PTPN1, RGCC, SGK2, SLC24A2, SLC25A24, SLC31A1, SPTLC3, UBL5, WFDC2

Column: 1476-4598-12-70-S6.xlsx-c2_all_v3_1_symbols_7ARACNE_FAe-Unnamed_1048
Genes (19): ABCC1, AK2, ATAD5, CD48, CEP126, CNRIP1, CTRC, EPCAM, FOXJ1, GRB14, HMGA1, MINPP1, PLEKHG3, PPP2R1B, SLC25A24, UNC5CL, UQCC1, URM1, WDR1

Column: 1476-4598-12-70-S6.xlsx-c2_all_v3_1_symbols_7ARACNE_FAe-Unnamed_1049
Genes (22): CASQ2, CBR3, CDH23, CPNE1, DEFB115, DRC4, ELOVL4, EMB, FSCN2, HOMER2, HOXC6, ING4, ITGA7, LYRM9, MORF4L2, NCAN, NECTIN3, NUSAP1, RPL13, TBC1D1, THOC1, ZNF37A

Column: 1476-4598-12-70-S6.xlsx-c2_all_v3_1_symbols_7ARACNE_FAe-Unnamed_1050
Genes (23): ANKRD46, APP, CACNG8, CCDC157, CDK13, CSNK1G2, CTNNBL1, ETAA1, GBP4, ITCH, NFATC3, NTRK2, PCK1, PIAS2, PLAC8, PTRH1, ROR2, RPA1, RRP1B, TNP1, UBE2QL1, XRN1, YWHAE

Column: 1476-4598-12-70-S6.xlsx-c2_all_v3_1_symbols_7ARACNE_FAe-Unnamed_1051
Genes (22): CCDC125, CCDC74B, CIMIP1, CLN8, CLSTN3, CUX1, DDX47, GHR, MAB21L1, MLKL, ORC3, PPRC1, PRDX3, RPS6KA6, SPC25, TESK2, TP53INP2, UGGT1, USP34, VAMP2, VDR, XG

Column: 1476-4598-12-70-S6.xlsx-c2_all_v3_1_symbols_7ARACNE_FAe-Unnamed_1052
Genes (22): ABCA7, ABCC8, ADAM23, ARF4, ARX, ATP13A3, BRINP3, DEGS1, DHODH, FKBP9, GAB2, HILPDA, MKKS, NPM1, PHF20, PRLHR, SMPD3, TNRC6B, TUBB6, UPF1, ZNF708, ZNF831

Column: 1476-4598-12-70-S6.xlsx-c2_all_v3_1_symbols_7ARACNE_FAe-Unnamed_1053
Genes (22): APOBEC3B, CCNT2, COX6C, DUS2, EDN3, ELF3, EPB41L1, FUCA2, H3C1, KIT, LHX3, MGST3, MRPL48, PCOLCE2, PLK4, SEMA4F, SRSF2, SUOX, TLCD2, UBXN8, UCN, YWHAB

Column: 1476-4598-12-70-S6.xlsx-c2_all_v3_1_symbols_7ARACNE_FAe-Unnamed_1054
Genes (22): ABHD2, ALDH3A2, APLP2, CUL1, ETS1, ETS2, FZD6, GABPB1, KIDINS220, LBR, LIG3, MAP3K5, NOL4, PPM1A, SLC17A9, SLC7A8, SRD5A1, TCP1, TNFAIP6, TRIM7, UBAC2, ZNF215

Column: 1476-4598-12-70-S6.xlsx-c2_all_v3_1_symbols_7ARACNE_FAe-Unnamed_1055
Genes (22): ASS1, BIRC7, CCDC22, CD244, CDKN3, FGD3, FGR, GUK1, H4C2, IFT20, IQCH, ISL2, NCAPG, NCAPH, PIGP, PLEKHA1, POLH, RPL37A, SACK1D, SDHAF1, SLC30A1, UBE2E3

Column: 1476-4598-12-70-S6.xlsx-c2_all_v3_1_symbols_7ARACNE_FAe-Unnamed_1056
Genes (23): FCGR2A, FRMD5, GPR65, GTF2A1, HHATL, HSPH1, NFS1, NR2F1, OAZ2, OGA, REEP6, RFTN2, RRAS, S1PR4, SCN2B, SLC8A2, SPATA18, SPINT4, ST8SIA1, STIL, SV2B, TMEM65, TPD52L2

Column: 1476-4598-12-70-S6.xlsx-c2_all_v3_1_symbols_7ARACNE_FAe-Unnamed_1057
Genes (23): ABHD16B, CAD, CCDC80, CDS1, DYNC1LI1, ELMOD1, EMP1, FGB, FIGLA, HS3ST3B1, HTRA2, KLHL12, LOXHD1, ME2, MPHOSPH6, MYCN, NPAS4, OSBPL9, PCIF1, RDH10, TPST1, ZKSCAN1, ZNHIT6

Column: 1476-4598-12-70-S6.xlsx-c2_all_v3_1_symbols_7ARACNE_FAe-Unnamed_1058
Genes (23): AZGP1, BPIFA2, CAB39L, CEBPB, CFAP298, CHML, COPS2, DIRAS3, GOLGA7B, GTF3C6, HEY1, IFI16, LARGE1, MAJIN, NONO, ONECUT1, RNF111, SCRT2, SELENOW, SIKE1, THEMIS2, TSPAN33, UXT

Column: 1476-4598-12-70-S6.xlsx-c2_all_v3_1_symbols_7ARACNE_FAe-Unnamed_1059
Genes (21): ACOT9, AGBL4, ASTN2, CCND1, CDK19, DDX17, ELAVL4, EP400, HDAC9, KATNBL1, KLHL27, MRPL19, MYADM, NRXN1, PMAIP1, SIRPD, STAT4, TOP3A, TSHZ2, TSLP, VRK1

Column: 1476-4598-12-70-S6.xlsx-c2_all_v3_1_symbols_7ARACNE_FAe-Unnamed_1060
Genes (23): ANAPC2, ARHGEF18, B3GAT2, BMF, CDC50A, CUL4B, FOXK2, FTSJ1, HAGH, HEXB, ICMT, IMPA2, IRF3, NFE2L2, NUDT4, OTX1, PFDN4, PLXNA1, POLR1A, SIRPG, SLC10A4, TTC39B, UBA7

Column: 1476-4598-12-70-S6.xlsx-c2_all_v3_1_symbols_7ARACNE_FAe-Unnamed_1061
Genes (21): AP4S1, BACH1, CHRNB4, CLCN3, COA8, COX7A2, CSTF2, CTCF, EVA1A, IHH, LAMC2, LONRF3, MIMS2, MTCH2, NME1, ORC2, SFN, SLC43A1, TRPM6, UBE2T, ZNF343

Column: 1476-4598-12-70-S6.xlsx-c2_all_v3_1_symbols_7ARACNE_FAe-Unnamed_1062
Genes (19): ADAP1, BBS4, CD79A, FBLN7, GCH1, GTF2F2, KDM5A, LRP2, MT3, NBN, OGFRL1, RACGAP1, RPE, SLC44A3, SMC1B, TAMALIN, TBC1D10C, TLX2, UBXN1

Column: 1476-4598-12-70-S6.xlsx-c2_all_v3_1_symbols_7ARACNE_FAe-Unnamed_1063
Genes (23): ACAD8, ADCY7, ADRA1D, ARHGAP25, CDK16, CRISPLD2, CRYL1, DLAT, FAM209A, GALNT16, GSC2, GTPBP1, JUP, LTN1, MCM3, MRPS15, NOCT, PLA2G7, PLS1, RAB9A, RGS2, RPP30, TPM3

Column: 1476-4598-12-70-S6.xlsx-c2_all_v3_1_symbols_7ARACNE_FAe-Unnamed_1064
Genes (20): C1orf115, CBFA2T3, CTRL, DLK2, ENDOG, GGTLC1, HOXB2, NUDT22, PNO1, RAB11FIP1, RAPGEF1, RFC3, SKA3, SLBP, SLC35G1, SRP9, SYNE3, TIMM44, TTN, ZPR1

Column: 1476-4598-12-70-S6.xlsx-c2_all_v3_1_symbols_7ARACNE_FAe-Unnamed_1065
Genes (21): BTN3A1, CLIC3, COL6A3, DBI, GLIS3, HAGH, HFE, INO80, KCNH2, KCNQ5, KIF15, KIF20A, MAP2K4, N4BP2L1, NFIC, PWP1, SERBP1, SS18L1, TK1, TMEM59L, URB2

Column: 1476-4598-12-70-S6.xlsx-c2_all_v3_1_symbols_7ARACNE_FAe-Unnamed_1066
Genes (20): AIM2, ALOX12, ASB1, CPT2, CRMP1, ENPP4, FASTKD5, FERD3L, FRRS1, KANSL1, KIF20A, MTOR, RHBG, STIMATE, TC2N, TNNI1, TXNIP, VBP1, ZMYND8, ZNF771

Column: 1476-4598-12-70-S6.xlsx-c2_all_v3_1_symbols_7ARACNE_FAe-Unnamed_1067
Genes (21): AIFM1, ATXN1L, DNAJC2, FMR1, H4C2, IGSF11, INAVA, IYD, MAP4, NAPA, OVOL2, OXSR1, PCNA, PNO1, PSMD8, RGS9, RTN2, SEMA3A, TEDC2, ZFPL1, ZIC5

Column: 1476-4598-12-70-S6.xlsx-c2_all_v3_1_symbols_7ARACNE_FAe-Unnamed_1068
Genes (22): AFF1, AKR1B15, ATF5, CCT8, EXOC8, GRIN2C, HES1, ISG20L2, KIF1B, KLHL24, LDOC1, MORF4L1, NFIA, NKX2-2, PIK3C2B, PPP1R14C, PSMC3, RCCD1, TATDN2, TGM2, TMEM50A, ZNF622

Column: 1476-4598-12-70-S6.xlsx-c2_all_v3_1_symbols_7ARACNE_FAe-Unnamed_1069
Genes (20): AURKA, BAIAP2, ELAVL2, FSTL1, GRID1, MCOLN2, NAPB, NEDD4L, P2RX5, PEX7, RCOR1, RNF146, SCLY, SNRPE, STK11, SUMO2, TNFAIP6, UBE4B, UNG, UST

Column: 1476-4598-12-70-S6.xlsx-c2_all_v3_1_symbols_7ARACNE_FAe-Unnamed_1070
Genes (22): AHSG, ARF3, BGLAP, DEFB116, DPP10, EIF2S3, EMILIN3, FEM1B, H2BC21, KIF20B, KLHL13, MRPS31, MT3, MYL12B, NME1, PCNX1, PIAS2, RPL37, SEMA3B, VAPA, VCAM1, ZNF273

Column: 1476-4598-12-70-S6.xlsx-c2_all_v3_1_symbols_7ARACNE_FAe-Unnamed_1071
Genes (20): AGO4, AGPS, CACNB4, CALM2, DONSON, HMGA1, HSPE1, MRE11, MTCL1, NKX2-1, NOP14, NUMA1, PJA1, PLAGL2, SAE1, SLC19A1, SLC25A15, TINAGL1, URB1, WFDC5

Column: 1476-4598-12-70-S6.xlsx-c2_all_v3_1_symbols_7ARACNE_FAe-Unnamed_1072
Genes (21): ACTR2, BAG6, CDC6, CTNND2, ENTPD7, HNRNPD, KCNJ4, MSI2, OTULINL, POT1, PSMD3, PXMP4, RBM5, SNRNP48, SYBU, TBC1D31, TIPARP, TYROBP, UPF1, WDR44, WFDC6

Column: 1476-4598-12-70-S6.xlsx-c2_all_v3_1_symbols_7ARACNE_FAe-Unnamed_1073
Genes (19): BCDIN3D, CCNK, CRLF1, GRID1, H2AC17, HNRNPM, IRF4, MINPP1, NADK2, NQO1, OASL, PAICS, PEX11A, RBBP9, SCG3, SPACA9, TMEM168, TUSC2, WFDC11

Column: 1476-4598-12-70-S6.xlsx-c2_all_v3_1_symbols_7ARACNE_FAe-Unnamed_1074
Genes (20): APBB2, AURKB, BRPF1, C6orf136, CADM4, CDK18, CRIP1, ELOVL7, GGPS1, H3C1, HIF1A, IFNGR2, LSS, MAPKAP1, PTOV1, SRSF11, STAU1, TBK1, TNNC2, TNRC6C

Column: 1476-4598-12-70-S6.xlsx-c2_all_v3_1_symbols_7ARACNE_FAe-Unnamed_1075
Genes (21): ARHGAP25, BCL3, DARS1, GABRB2, GABRG1, ITIH5, KCNB1, KDSR, LARP4, MAFB, MRPL20, NDE1, NUTF2, ODF2L, PEX6, PIGC, PLEKHG1, POLB, RPS9, SHMT2, ZKSCAN5

Column: 1476-4598-12-70-S6.xlsx-c2_all_v3_1_symbols_7ARACNE_FAe-Unnamed_1076
Genes (21): ANK3, CACNB1, CHD6, COPS3, ELAVL1, FAM81A, FKBP1A, HNRNPA3, KCNG1, MED28, NHSL1, NIP7, NOCT, ORC5, OSBPL3, PFKM, PITPNM1, RPL23, SACM1L, SMG9, TBK1

Column: 1476-4598-12-70-S6.xlsx-c2_all_v3_1_symbols_7ARACNE_FAe-Unnamed_1077
Genes (21): ADRB3, CEBPA, DIABLO, EIF2S3, ETS2, F8A1, FBXO2, FITM2, GSX1, ILF3, NMB, OSCP1, PRMT2, RBM38, RPS6KA2, RRBP1, SLC25A24, SYT9, TFRC, THYN1, TMEM183A

Column: 1476-4598-12-70-S6.xlsx-c2_all_v3_1_symbols_7ARACNE_FAe-Unnamed_1078
Genes (21): CSNK2A2, DARS1, EVI2A, GPLD1, HLA-G, IFIH1, KIF11, MCOLN3, PARP12, SPATA2, SRP19, STMP1, STXBP3, SYNGR1, TK1, TMEM63A, UTP3, WDR25, ZBP1, ZNF326, ZNF92

Column: 1476-4598-12-70-S6.xlsx-c2_all_v3_1_symbols_7ARACNE_FAe-Unnamed_1079
Genes (21): CEP164, CIB1, DGCR8, DNMBP, GFRA4, GUCY1A1, H2BC15, HBB, ITPKA, KDELR3, MAP1A, NEK4, NEMP1, PMEPA1, RBBP8NL, SERTAD3, SFTPB, SHROOM2, TMEM200C, TSNAX, VDAC1

Column: 1476-4598-12-70-S6.xlsx-c2_all_v3_1_symbols_7ARACNE_FAe-Unnamed_1080
Genes (20): BAG1, CBX4, DAB2IP, GALM, HLF, HNRNPL, KDM7A, LDHA, LMNB1, MYC, NDUFAB1, PITX3, PPP6R3, PTK6, SERTAD1, SHMT1, TIMMDC1, TMEM52B, TRIM36, ZNF33B

Column: 1476-4598-12-70-S6.xlsx-c2_all_v3_1_symbols_7ARACNE_FAe-Unnamed_1081
Genes (21): AASDHPPT, ACAT1, BRD1, CAPN14, DIDO1, FOXC1, FSD1, HEBP2, MGAT2, NDUFS1, OSBPL8, PLET1, PPP2R1B, RNASET2, RPP30, SLC6A12, SRP72, SYNPO, TCEAL1, TRIP4, UCKL1

Column: 1476-4598-12-70-S6.xlsx-c2_all_v3_1_symbols_7ARACNE_FAe-Unnamed_1082
Genes (19): ADSS2, ALOX5, BASP1, CMAS, COL21A1, GPR4, HS3ST3B1, ID2, IFIT1, IL13, LXN, MEF2D, PHIP, PIKFYVE, POLD1, PWP1, RCN2, SERPINI1, SOX18

Column: 1476-4598-12-70-S6.xlsx-c2_all_v3_1_symbols_7ARACNE_FAe-Unnamed_1083
Genes (20): ATP6V1A, CYP2C9, DCLK1, ENO2, GLIS2, GNAO1, GRM8, MAP3K7CL, PLAAT3, POLR1B, PPWD1, PRKDC, RGS19, RIF1, RPL30, TCF19, TMEM164, TUBB4B, WFS1, ZWILCH

Column: 1476-4598-12-70-S6.xlsx-c2_all_v3_1_symbols_7ARACNE_FAe-Unnamed_1084
Genes (19): BECN1, CACNG3, CD14, CD180, CENPA, CREBZF, EIF2S2, EML2, GABRA3, IFNAR2, INTU, MED6, MTRR, PDS5B, SOS1, SRP72, STPG1, TRPV1, ZFPM1

Column: 1476-4598-12-70-S6.xlsx-c2_all_v3_1_symbols_7ARACNE_FAe-Unnamed_1085
Genes (19): CALM3, CALML4, CERCAM, EFNA1, ELOVL1, ENOPH1, FANCC, FMO5, H2BC12, KATNA1, KIF21A, MSX2, PAK2, PPP1R8, RAC2, SH2B3, SMAP2, ZNF160, ZNF341

Column: 1476-4598-12-70-S6.xlsx-c2_all_v3_1_symbols_7ARACNE_FAe-Unnamed_1086
Genes (20): ADAR, AGPAT4, AMPD3, ANXA13, BCL7B, C1S, C21orf91, FDX1, GALC, GLIPR1, GNLY, GTF2A1, IFNGR2, KCNA5, LMO7, ORC4, TFB2M, TGOLN2, TOP2A, VAPA

Column: 1476-4598-12-70-S6.xlsx-c2_all_v3_1_symbols_7ARACNE_FAe-Unnamed_1087
Genes (19): ABTB3, BLTP2, CCL28, CD52, COL9A1, FBXO3, HOXA11, IL10RA, KHSRP, KIF1B, MIEF1, NCKAP1L, NDUFS6, POLR2K, PSMA4, RHEB, SLC5A3, WIPI1, ZRANB3

Column: 1476-4598-12-70-S6.xlsx-c2_all_v3_1_symbols_7ARACNE_FAe-Unnamed_1088
Genes (20): AKIRIN1, CCL11, CERS6, CST8, E2F1, ELOVL3, GJB1, HNRNPU, KCNE2, KRTAP19-6, PLA2R1, PLIN4, POMC, PTX3, R3HDM1, RAB23, RBPJ, ROCK1, STIM1, ULBP1

Column: 1476-4598-12-70-S6.xlsx-c2_all_v3_1_symbols_7ARACNE_FAe-Unnamed_1089
Genes (20): CCT8, CD300A, CLIC6, DCP2, DOCK2, EGR3, EWSR1, GALNT2, HTR2A, IDH1, KRTAP7-1, LHX6, LMAN1, LRP10, LTBP2, NSFL1C, RABEP1, TIMM23, TOM1L2, TSPAN5

Column: 1476-4598-12-70-S6.xlsx-c2_all_v3_1_symbols_7ARACNE_FAe-Unnamed_1090
Genes (20): ANGPT1, C2CD2, COMMD3, CYB561D2, EGLN2, HNRNPC, HPRT1, LRRFIP1, MIER1, MPV17L, NEMP1, PLPP2, PPP1R36, PTBP2, RIMS1, RIPPLY3, SCN1B, SLC6A1, SQSTM1, STEAP2

Column: 1476-4598-12-70-S6.xlsx-c2_all_v3_1_symbols_7ARACNE_FAe-Unnamed_1091
Genes (19): AMMECR1, ANKRD17, DPYSL2, IGSF5, LYNX1, MTMR2, NDEL1, NPHP1, OFD1, PNPLA8, PODNL1, RANBP1, SDHAF3, SH3YL1, TBX20, TTC16, TYMP, ZBTB21, ZFAND2A

Column: 1476-4598-12-70-S6.xlsx-c2_all_v3_1_symbols_7ARACNE_FAe-Unnamed_1092
Genes (19): ALG6, ARHGAP18, CCL2, CHRNA3, DNAJC15, ERG28, KIF18A, MT1H, MYB, PLGRKT, RAD51AP1, S100B, SF3B1, SLC31A1, TRIM3, USP25, WFS1, ZFAND4, ZNF296

Column: 1476-4598-12-70-S6.xlsx-c2_all_v3_1_symbols_7ARACNE_FAe-Unnamed_1093
Genes (19): AMOTL1, BOP1, C9orf152, DAP3, DRG2, IRF4, MOCOS, P2RY10, PEX1, RAB3A, RNASEH2B, ROM1, RUFY3, SLC10A4, SLC25A40, SLK, UBASH3A, WARS2, ZNF649

Column: 1476-4598-12-70-S6.xlsx-c2_all_v3_1_symbols_7ARACNE_FAe-Unnamed_1094
Genes (19): ARPP21, CLBA1, FUS, GCLM, GGA1, KCNH5, LMX1B, LRRC4C, MEGF6, MYB, PDE9A, PEX6, SMC5, SNX3, ST13, TYRO3, VPS37B, VPS37C, YES1

Column: 1476-4598-12-70-S6.xlsx-c2_all_v3_1_symbols_7ARACNE_FAe-Unnamed_1095
Genes (20): ACOX3, ANAPC13, CDH1, CFAP119, CIZ1, CKAP5, CRYAA, CTSD, EWSR1, GOLGA8B, HNRNPAB, HSCB, LYSMD2, NOP56, PTGR1, SP2, TJP1, TLN1, TSC22D2, WT1

Column: 1476-4598-12-70-S6.xlsx-c2_all_v3_1_symbols_7ARACNE_FAe-Unnamed_1096
Genes (18): C2orf69, CYP11A1, CYTIP, DNAJC9, EIF5, HPGDS, METTL2B, MYO1D, NDUFAB1, PIGF, PLAGL1, PWP2, RRP7A, SLC6A2, SQSTM1, TEN1, TESK2, WNT4

Column: 1476-4598-12-70-S6.xlsx-c2_all_v3_1_symbols_7ARACNE_FAe-Unnamed_1097
Genes (20): ASIC1, BMP2K, CCDC69, CPA4, DOCK8, DSG2, EN2, GCLM, HIGD1A, KRTAP10-8, MCM6, MSGN1, MYO1H, PPAT, PRKCZ, PSMD3, RPL14, TCN2, TDP2, ZBTB14

Column: 1476-4598-12-70-S6.xlsx-c2_all_v3_1_symbols_7ARACNE_FAe-Unnamed_1098
Genes (20): AKR1B10, DOP1A, DST, EPHA5, HAUS3, HOXD4, KRAS, KRTAP10-12, MELK, MOK, MYO5B, NDUFB8, NFATC1, NFYA, PDPK1, PKNOX2, RNF185, TLR3, TM6SF1, ZIC2

Column: 1476-4598-12-70-S6.xlsx-c2_all_v3_1_symbols_7ARACNE_FAe-Unnamed_1099
Genes (20): ATP11A, BFSP1, C9orf72, CAND1, CAPN6, CNOT6L, CORO1C, DNAAF1, DPH7, EIF2B5, FBXO34, GET3, LIMD1, LIMK2, NPAS1, PCBP3, POLR3F, RAB3GAP2, RBPJ, SLC48A1

Column: 1476-4598-12-70-S6.xlsx-c2_all_v3_1_symbols_7ARACNE_FAe-Unnamed_1100
Genes (18): CDC25A, COL6A1, COX15, CYP4A11, DDX39A, EBAG9, EBI3, ERO1B, FOXA3, MECP2, NR1D1, PGM5, PI4KA, POLR3D, PPP1R21, S100A4, TOM1, ZNF37A

Column: 1476-4598-12-70-S6.xlsx-c2_all_v3_1_symbols_7ARACNE_FAe-Unnamed_1101
Genes (20): APOL6, CARM1, COL6A2, DUSP10, GCGR, GLIPR2, ING3, KLHL23, KRCC1, MOB3A, MS4A15, NEFM, PPP2CB, RNF24, RPP40, STIM1, TNFRSF10B, TOB1, TOLLIP, WDR7

Column: 1476-4598-12-70-S6.xlsx-c2_all_v3_1_symbols_7ARACNE_FAe-Unnamed_1102
Genes (20): ADCY9, ADRB2, DRAM1, FHDC1, FOXF1, H1-0, HYOU1, IGFBP3, INTS7, LBX1, LIPI, OPN3, PPP2R5D, PUS7L, RANBP2, RBBP4, RPS6KA5, SFRP2, SLC8A1, URB2

Column: 1476-4598-12-70-S6.xlsx-c2_all_v3_1_symbols_7ARACNE_FAe-Unnamed_1103
Genes (20): AKNA, APOBEC3D, GSC, HUWE1, IKZF1, MATR3, MSL3, MYL3, PAX6, PRRX2, PSD3, RPN2, SETD5, SLCO3A1, TMPRSS15, TNN, TP53INP2, TRAK2, WDR47, ZNF395

Column: 1476-4598-12-70-S6.xlsx-c2_all_v3_1_symbols_7ARACNE_FAe-Unnamed_1104
Genes (20): ANO6, ARMC6, BBS1, BDNF, CDHR1, GSR, H2AX, H2AZ2, HMGB1, JKAMP, KHSRP, KLHL17, NME7, NOL8, SKA1, SLC12A2, SMDT1, STARD3, URB1, ZBTB8A

Column: 1476-4598-12-70-S6.xlsx-c2_all_v3_1_symbols_7ARACNE_FAe-Unnamed_1105
Genes (19): ARRDC1, BIN3, COL2A1, FRMPD1, GRAMD4, JUNB, LIMCH1, LPAR4, LRGUK, NET1, RHOT1, S100G, SC5D, SLC19A1, SMC4, TCP10L, TNFRSF9, USP17L2, WIPF2

Column: 1476-4598-12-70-S6.xlsx-c2_all_v3_1_symbols_7ARACNE_FAe-Unnamed_1106
Genes (17): CHST15, CLDN14, CSF1, CYSTM1, EIF4A1, FCER2, IFI44, ITGB3BP, MEF2C, NCAPH2, NID1, OSBPL3, PIP4K2C, PRPF19, SUN1, TMEFF1, VAX2

Column: 1476-4598-12-70-S6.xlsx-c2_all_v3_1_symbols_7ARACNE_FAe-Unnamed_1107
Genes (18): ADA2, ARL5A, ATP6V0A2, CERS2, IDE, IDH3B, LGR4, MDP1, NRP2, POLR1C, RAB9B, RBM4, RIBC2, SELENOT, SNX2, TFF2, TIMELESS, TMEM231

Column: 1476-4598-12-70-S6.xlsx-c2_all_v3_1_symbols_7ARACNE_FAe-Unnamed_1108
Genes (19): ADAP2, AKAP11, ALX1, ARG2, ARHGAP22, C1QBP, CCDC90B, CFAP95, ESS2, H3C8, NOPCHAP1, NUP35, PIAS3, PTDSS2, PTPRN, RANGAP1, RNF2, TMPRSS3, ZNHIT3

Column: 1476-4598-12-70-S6.xlsx-c2_all_v3_1_symbols_7ARACNE_FAe-Unnamed_1109
Genes (19): AHNAK2, ARHGAP9, CBS, CGAS, CLXN, COL4A1, FAAH, FAR1, GLI2, IFT46, PFKFB2, POLR3GL, PRKAR1A, RER1, RIPOR1, SLC25A1, STRN, TBX1, TTF2

Column: 1476-4598-12-70-S6.xlsx-c2_all_v3_1_symbols_7ARACNE_FAe-Unnamed_1110
Genes (19): AHR, ARL6IP5, ATRX, CAMK2G, CELSR3, F2RL1, FOXK2, HTR2A, IFRD2, IL6R, KRTAP10-1, LRRC71, MBTD1, MPPED1, PIK3C2B, PRAME, RFNG, TFAP2B, TREM2

Column: 1476-4598-12-70-S6.xlsx-c2_all_v3_1_symbols_7ARACNE_FAe-Unnamed_1111
Genes (18): ADRM1, AMPH, ATP6AP2, CDKN1B, DHX33, DRD2, DUSP19, HTR7, HTRA2, MN1, PTPN11, RALBP1, RPS25, SELENOS, SLC35C1, SMARCB1, SPATS2L, TBCE

Column: 1476-4598-12-70-S6.xlsx-c2_all_v3_1_symbols_7ARACNE_FAe-Unnamed_1112
Genes (18): B4GALNT2, BAIAP3, BRAT1, CNOT2, DDX21, DLST, EIF1AY, GBP6, ITPKB, LYRM4, MAP2K1, MSL2, OR5P2, PITPNB, SYNGR3, THBS1, TRAPPC5, TRIM13

Column: 1476-4598-12-70-S6.xlsx-c2_all_v3_1_symbols_7ARACNE_FAe-Unnamed_1113
Genes (17): ANO1, DDX1, EEA1, EXO5, FGF17, FOXJ2, IFIT1, LMNB2, LMO4, MELTF, MOSPD2, NIPSNAP1, NOTCH1, NPRL2, RRM1, SEC31A, SFRP5

Column: 1476-4598-12-70-S6.xlsx-c2_all_v3_1_symbols_7ARACNE_FAe-Unnamed_1114
Genes (18): CYC1, FCER1G, G3BP1, H4C11, IDH1, MCM2, MFSD6, MTR, MYCBP, MYH6, NCCRP1, SDHAF1, SEC14L3, ST3GAL2, TBX1, TGM2, UQCR11, ZNF84

Column: 1476-4598-12-70-S6.xlsx-c2_all_v3_1_symbols_7ARACNE_FAe-Unnamed_1115
Genes (18): APMAP, ARFGEF2, CTSC, DHX15, DUSP18, GJD2, GNAQ, GPATCH2L, HNRNPH1, LAMTOR1, MTAP, NFKBIA, NSA2, RGS6, TRIM17, TYROBP, UBAP2L, VANGL2

Column: 1476-4598-12-70-S6.xlsx-c2_all_v3_1_symbols_7ARACNE_FAe-Unnamed_1116
Genes (18): CBFB, CTSZ, DNTTIP1, DPP6, GADD45GIP1, GET4, LDLRAP1, MED4, MRPL42, NAA10, PIK3IP1, PLPP4, REEP1, SLC31A1, SUV39H1, TRADD, UFC1, USP10

Column: 1476-4598-12-70-S6.xlsx-c2_all_v3_1_symbols_7ARACNE_FAe-Unnamed_1117
Genes (19): ALDH3A2, AP2A2, BCL2L11, CCL5, FGF13, FYN, GLMN, GPR62, GPR65, GPX7, NSUN3, RIMBP3, SLC25A13, SVEP1, TIMP3, TPX2, USP20, ZNF277, ZNF75D

Column: 1476-4598-12-70-S6.xlsx-c2_all_v3_1_symbols_7ARACNE_FAe-Unnamed_1118
Genes (17): APOL4, ASAP1, BAD, CD180, CRPPA, GPAA1, HNRNPDL, LPGAT1, MOXD1, NLRP6, PVR, RBPJ, TAFA4, THAP12, TMEM68, VAMP4, VPS41

Column: 1476-4598-12-70-S6.xlsx-c2_all_v3_1_symbols_7ARACNE_FAe-Unnamed_1119
Genes (18): ADORA2A, AP2M1, APOL2, CACNA1G, CDH8, CLTCL1, HDAC1, METTL13, RAC1, RCAN1, RILPL1, RNASEK, SAC3D1, SEC11C, SMC2, TCEAL9, UCHL3, UQCR10

Column: 1476-4598-12-70-S6.xlsx-c2_all_v3_1_symbols_7ARACNE_FAe-Unnamed_1120
Genes (18): ABCC1, ATP5MC3, CCNO, CENPV, EEF1AKMT2, LONRF3, METRNL, METTL6, MFNG, MTHFS, NUCLEOLIN, NUP54, POLR2J, SHC3, TIMM9, TMEM52, UBB, UPB1

Column: 1476-4598-12-70-S6.xlsx-c2_all_v3_1_symbols_7ARACNE_FAe-Unnamed_1121
Genes (18): CD19, CNOT7, CRYBB3, DDIT4L, DOCK10, FOXM1, HRH4, IFNG, IKBIP, INTS15, KISS1R, LARP1, PEF1, PLA2G6, PRPS2, TTC23L, UROS, ZNF141

Column: 1476-4598-12-70-S6.xlsx-c2_all_v3_1_symbols_7ARACNE_FAe-Unnamed_1122
Genes (17): CASP3, COL5A2, CPSF6, CRYBA4, DDX17, EFNB1, GGT7, ITGAV, LXN, NDFIP1, PSTPIP1, PTPN22, SLC25A14, SNRNP27, SRSF3, TYSND1, UBE3B

Column: 1476-4598-12-70-S6.xlsx-c2_all_v3_1_symbols_7ARACNE_FAe-Unnamed_1123
Genes (18): AP1G1, CBX7, CTDSP1, CTNNA2, DACT1, EPHX2, FBLN2, GGCT, HNRNPL, IK, LRP6, NIPAL2, NTRK3, RBMS1, SDHC, TTC28, WSB2, YIPF4

Column: 1476-4598-12-70-S6.xlsx-c2_all_v3_1_symbols_7ARACNE_FAe-Unnamed_1124
Genes (18): ACTB, ARHGAP11A, C6orf118, CACNB3, CD276, CEPT1, CXXC5, FAM53B, MRTFA, NANS, NUP85, OSBP2, RC3H2, REEP3, REST, ZFP90, ZNF12, ZNF398

Column: 1476-4598-12-70-S6.xlsx-c2_all_v3_1_symbols_7ARACNE_FAe-Unnamed_1125
Genes (18): CCDC117, CD74, EFNA4, FRY, GFI1B, GPD2, ISLR, ISX, KCNA5, LMNB1, MIEF1, NCAPD3, PPA1, RAB34, RASSF9, ST13, TSPAN7, XRCC1

Column: 1476-4598-12-70-S6.xlsx-c2_all_v3_1_symbols_7ARACNE_FAe-Unnamed_1126
Genes (17): AGER, AHR, ALDH4A1, ARF1, ATF4, CBL, CEP78, DSP, DYRK1A, EIF4E3, GBA1, GDF9, LRRC40, PPP6R1, RASD2, SIRPB1, TOB2

Column: 1476-4598-12-70-S6.xlsx-c2_all_v3_1_symbols_7ARACNE_FAe-Unnamed_1127
Genes (17): AMZ1, AOC2, AXDND1, C19orf38, ELOC, KLHL27, LMNB2, LPCAT3, MED20, NEURL3, NUMA1, PLEKHA7, RAP1A, SCHIP1, TMPRSS6, TTLL1, ZNHIT3

Column: 1476-4598-12-70-S6.xlsx-c2_all_v3_1_symbols_7ARACNE_FAe-Unnamed_1128
Genes (17): AKAP7, ARHGEF18, CASP6, CELSR1, FBXO9, GNB2, INPP1, NDUFA2, NDUFAF3, NUP210, PDLIM7, PPP2R3C, PRP4K, SERHL2, SNRNP27, SYNGR1, UBASH3B

Column: 1476-4598-12-70-S6.xlsx-c2_all_v3_1_symbols_7ARACNE_FAe-Unnamed_1129
Genes (18): ARHGAP9, BMS1, C1QB, CCDC136, CYP27A1, EIF5A, HAND1, HNRNPAB, IL17REL, IQCC, KCNB1, MAFB, MCHR1, PLXNB2, PPP2R5E, SERPING1, SNN, VEZT

Column: 1476-4598-12-70-S6.xlsx-c2_all_v3_1_symbols_7ARACNE_FAe-Unnamed_1130
Genes (16): ALDH1A1, AP3M1, B4GALNT1, CDKN3, EIF2B1, ELMO1, EXOSC8, GNMT, HDGF, HNRNPR, ICAM4, MLC1, RDX, SLC12A6, SNRNP40, TNR

Column: 1476-4598-12-70-S6.xlsx-c2_all_v3_1_symbols_7ARACNE_FAe-Unnamed_1131
Genes (18): ANXA6, CALCB, CDKL1, FBXW10B, FES, GGCX, GTPBP3, HADH, KNSTRN, KRT8, MAN1A2, PLXNB2, TARS1, TRAF4, TRAM2, UBE2B, WBP2NL, WEE1

Column: 1476-4598-12-70-S6.xlsx-c2_all_v3_1_symbols_7ARACNE_FAe-Unnamed_1132
Genes (16): ARHGAP39, ATP6V0A1, CITED1, ELAVL1, EXOC7, FASTKD3, HSP90B1, KRT13, LRRC28, MTMR1, PRPF6, RASAL1, SACS, TCERG1, TTC28, UBE2D2

Column: 1476-4598-12-70-S6.xlsx-c2_all_v3_1_symbols_7ARACNE_FAe-Unnamed_1133
Genes (18): CHCHD6, DOK4, GGA2, GRK5, IL2RG, MARCKS, MPPED1, NAA50, NOP56, PGLYRP1, SIRT4, SPEF1, TMEM41B, TSPAN3, TTLL3, TUG1, TXN, WWP2

Column: 1476-4598-12-70-S6.xlsx-c2_all_v3_1_symbols_7ARACNE_FAe-Unnamed_1134
Genes (16): AATF, ABL2, COPS7A, DLD, GALNS, H3C11, IL17RE, NIP7, PLA2G2D, RMDN3, RNF145, SPAG9, STUM, TM9SF2, TMEM79, YKT6

Column: 1476-4598-12-70-S6.xlsx-c2_all_v3_1_symbols_7ARACNE_FAe-Unnamed_1135
Genes (18): ANXA13, C15orf40, CHAF1B, COL14A1, COMP, DBN1, DDB1, DRG2, EAF1, EHD3, MBD1, MBD4, MOV10L1, MRPL49, MSH6, ODC1, STAT1, ZBTB17

Column: 1476-4598-12-70-S6.xlsx-c2_all_v3_1_symbols_7ARACNE_FAe-Unnamed_1136
Genes (18): AP1M2, ATP11C, CD1A, CLTB, EP400, EXOG, FYCO1, GAB4, HIP1, KAT2B, LRRC17, MAN2A1, MTARC2, NCAPH, PLCB1, PMAIP1, RGS12, WRAP53

Column: 1476-4598-12-70-S6.xlsx-c2_all_v3_1_symbols_7ARACNE_FAe-Unnamed_1137
Genes (17): ANKRD1, COX6C, FERRY3, GATA5, HJURP, HPGDS, KIF18B, MTX2, PPP1R1A, RPL23, SLAMF8, TEFM, TRIM14, TRIP13, TUBB2A, UBB, UBE2E2

Column: 1476-4598-12-70-S6.xlsx-c2_all_v3_1_symbols_7ARACNE_FAe-Unnamed_1138
Genes (18): CDK1, CHST10, CLDN5, COG2, GALNT7, GDF10, HYLS1, LAMB4, LRRC3B, LUC7L3, MSH6, NUDCD2, PTEN, SCP2, SRSF9, TMEM132A, TUBGCP3, VPS37B

Column: 1476-4598-12-70-S6.xlsx-c2_all_v3_1_symbols_7ARACNE_FAe-Unnamed_1139
Genes (17): ADRB2, ATG4B, ATP6V1A, CEMIP2, EGFR, GGT1, RBMS3, RIOK3, RPS6KA1, SDHAF3, SLC30A9, SPTBN2, TERF1, TMCC2, TOM1, UBE3C, ZNF43

Column: 1476-4598-12-70-S6.xlsx-c2_all_v3_1_symbols_7ARACNE_FAe-Unnamed_1140
Genes (17): APLNR, ARHGAP31, ATOSA, CTPS2, DMXL2, GRK2, HMGB3, HMGN4, MAN1C1, NIPSNAP1, NPHP1, PKP1, PLA2G2A, RSPH14, TMPRSS11D, TUBG1, ZNF860

Column: 1476-4598-12-70-S6.xlsx-c2_all_v3_1_symbols_7ARACNE_FAe-Unnamed_1141
Genes (16): ARHGEF17, EMC9, ENOPH1, ESCO2, FBXO32, KCNN3, MMP7, MRPS27, PEG10, RAB36, SLAIN2, SLC22A14, SPNS1, ST3GAL3, TCTA, TDRD3

Column: 1476-4598-12-70-S6.xlsx-c2_all_v3_1_symbols_7ARACNE_FAe-Unnamed_1142
Genes (17): ARMCX1, GPAM, GSTT1, MMP9, NDRG2, NRK, ODC1, PLAAT4, POC1A, PORCN, RAB32, RALY, SMARCAD1, SOX2, SUB1, WDR48, YAF2

Column: 1476-4598-12-70-S6.xlsx-c2_all_v3_1_symbols_7ARACNE_FAe-Unnamed_1143
Genes (14): DGCR2, F2RL2, GABRR2, GNG7, HEXA, MXD4, OXCT1, RECQL, TAF4, TKT, TNNC1, YPEL5, ZNF318, ZNF804A

Column: 1476-4598-12-70-S6.xlsx-c2_all_v3_1_symbols_7ARACNE_FAe-Unnamed_1144
Genes (15): ADCY3, ALOX5AP, ATF2, CDC34, CNTNAP2, COQ8A, CRYBG2, FBLN5, GLMP, HNRNPC, HOXA9, MOBP, SKAP2, USP22, ZBTB42

Column: 1476-4598-12-70-S6.xlsx-c2_all_v3_1_symbols_7ARACNE_FAe-Unnamed_1145
Genes (15): ACE, ENTR1, GPR22, MAP1LC3B, MB, MLLT3, MYCL, NOP58, PPHLN1, PSMD1, RASGEF1A, TRIB1, UCKL1, ZBTB20, ZNF502
